Paper: PMC11282886
Gene lists read by software from the paper's tables and supplementary files (Rummagene). Names were converted to human gene symbols, whatever the organism studied; row order is not kept.

Column: mmc2.xls-Figure_2-Unnamed_0
Genes (6): PRKAA1, CHP1, LYVE1, ALPK2, UCHL1, PRKG1
